Paper: PMC6764590 (part 1 of 3)
Source: Rummagene, which extracts columns of genes from supplementary tables. Genes are given as human symbols even where the study used another organism, and not in the table's order.

Column: NIHMS1536930-supplement-3.xlsx-Table_S2-Unnamed_1
Caption: leukocyte gene expression profiles obtained from 226 male toddlers (119 ASD and 107 TD, **Table S1**)
Genes (930): TBC1D13, STK40, DIAPH1, PRNP, TCIRG1, ANTXR2, PHF20, SLC24A3, LACTB, TALDO1, PILRB, TRAPPC9, GRK2, YY1, PDE5A, PITPNM1, LDHA, FERMT3, PINK1, CD1E, MKRN1, UBAC1, MYO1F, CERS2, SIRT2, PGP, ZNF766, VAMP2, PTGDS, RIC8B, CITED4, ATRIP, ZNF491, CSTF1, VPS28, CNNM3, TIMM10, TOMM7, GDI1, YTHDF1, GSTM3, ZCCHC10, CRYZL1, OXER1, PARL, MEIOC, PPFIA1, SWI5, IFT25, C2CD4D, EXOC3, ZNF7, RFK, ZNF18, SEMA4F, GAB3, CSNK1G2, AFF1, NINJ1, UBL4A, ELOVL1, ZNF581, HIGD1A, KDM1B, NRGN, POLR3B, DDX28, PAQR7, POTEM, NAA80, PDZD4, GGA3, RASSF5, HNRNPA3, USP6NL, CALHM6, KMT2B, C14orf132, DEDD, MAST3, RPL4, YES1, RFNG, ACADVL, PLCB2, AK3, SNX20, ATG101, PTP4A2, PSME3, CARD16, GSK3B, CNOT3, ZNF679, ZNF136, CEPT1, NBPF14, AGO2, GPR68, IRAK1, CCR6, PLEKHG3, SPRED1, PPP3CB, CYB561D2, AGO1, AKT1, MRPL17, TSEN54, GBP3, ASF1B, ZSWIM8, EGLN2, TMEM165, DAB2, RPL8, RHOT2, TSHZ2, ARHGAP9, PTTG1IP, NUAK2, EXOSC3, PANX2, JUP, KAT8, PIK3R1, PHKG2, FZD7, GNPTAB, HDC, BPIFA2, ZFAND2B, TMEM41A, KCTD13, RXRA, UQCR10, MEF2A, CNST, VDAC2, RANBP3, TRAPPC2, ZBTB43, MYBL1, PFN2, CRACDL, RAB28, SORBS3, DNM3, RNF26, PNPLA2, ATOSB, SAP30L, KDM4B, CRISP2, ZNF20, SELPLG, MS4A1, SMARCC2, TXNRD2, BCL9, EPSTI1, EIF3G, ZCCHC17, RNFT1, RO60, CYREN, MAP7D1, SLC44A2, SELENOM, CES2, NSD3, NDUFA5, RHNO1, PKN2, BABAM2, DPEP3, ISG20L2, IBA57, FEZ1, PRDX6, IGF2BP3, TADA2A, MS4A2, TRIM22, CACYBP, RHOBTB2, RPL10A, PLCL2, GPR137, MITD1, DRG2, CLASP2, CYB561D1, GBA2, TMCC3, GNB1, ITGA5, MAP1LC3A, PSMC4, THAP6, CSNK1A1, CTNNBIP1, DYNC2H1, ARHGEF2, HABP4, SETDB1, PITPNC1, VPS41, R3HDM4, DLST, ZNF526, CD300LB, ZNF544, WAS, WDR45, SLC45A4, NAALADL1, ASB16, INTS15, EIF3L, TTC3, CDK19, DYDC2, MRPL22, KLHL17, CEP131, SWSAP1, GFI1B, HGD, ENO2, YJU2B, DESI1, RNF227, ABHD13, KCTD21, KIFC2, MGAT1, C9orf85, ICAM3, ACD, ZER1, SIGIRR, LMTK3, DORIP1, KPNA2, GLRX3, EIF4E, PEMT, FNBP1, SLC15A2, DMWD, LRFN3, CCDC82, GSAP, UBTD1, KBTBD2, ZSCAN16, LRP3, ELP2, RAD9A, RAF1, ATP6V0C, SH3BGRL3, SDAD1, MTCH1, MTHFD2, TBL1X, GNL3L, SNX17, ANKRD28, CBR3, SKIL, ZNF148, SELENOO, GSTM1, SAR1B, DCUN1D4, NSG1, FCGR2A, RTL10, CLIP2, RBSN, HNRNPCL3, TNFSF12, MECP2, SCNN1B, LFNG, EIF4EBP2, SMAP2, BSDC1, SH3GLB2, HOMER3, SH3BP5L, CABIN1, DRC2, PRDM4, NFYC, FCHO1, RDH11, NRAS, CYP2C8, AP5M1, ABTB1, OSBPL2, CDKN2B, ZFYVE19, SYMPK, PLD3, C3orf38, ZBTB42, DCXR, ACER2, ACO1, SURF1, RAB37, PGK1, UBXN1, PTPRA, ABHD14B, BCL2A1, PHB1, TMX4, CAMK2N1, CIC, DTX3L, ARHGAP25, ZFYVE27, HEXIM2, RIMS3, XRCC4, WBP2, TNFRSF21, MEAF6, SLC10A3, PPM1H, UQCR11, TMEM203, XKR8, SDHAF1, NOP53, MAPK8IP3, CATSPER1, IST1, H3-3B, COQ7, SEC63, UBE2D1, FBRS, TMEM141, P2RX5, IFI16, FOXN3, LIMD2, ZBTB16, HCFC1R1, UBE4B, TPRG1L, HSPE1, CASC3, TLCD3A, ASB6, RAB40C, FEZ2, NDRG3, FHL3, FBRSL1, RHOF, ARMC7, ERBIN, ZNF799, VWF, SUMO1, SLC27A1, COLQ, ZNF638, PFDN5, ZNF627, TMEM191B, STRN4, ERBB2, DIS3L2, CTDNEP1, OR4M1, NLRC5, MLEC, ARPC2, CNIH4, HCLS1, ACSF2, TMC6, KCNMB2, UBL3, RAB5B, LMAN2L, PPP1R15B, ZIK1, BTG1, ANTKMT, DNTTIP2, TSLIG1, INTS11, IRF3, RFX1, ING1, ZNF727, DCUN1D5, MYO9B, DDX3Y, BRMS1, ILF3, PIGT, ACADS, FCGR1A, COG2, VHL, AGAP1, SFSWAP, NUDT22, REX1BD, PDE12, IFI27, MLF2, CACNA2D2, PPP4R2, PI4KB, EIF4EBP3, ATP6V0A2, PIK3CG, ANAPC13, ARRDC2, RFLNB, AKR1C3, PEX14, SAFB2, RNF114, C19orf25, SLC25A11, SMIM14, DHPS, RNF166, NBN, VPS37B, ARMH3, CBX7, CLDN9, TRIOBP, TANGO2, PHOSPHO1, GOLGA6L7, TM9SF3, TMUB1, CAVIN3, SF3B6, RPS6KA1, MORF4L2, PTBP3, GDI2, BLNK, SNRK, POFUT2, WDR73, CHP1, ZNF792, STRN3, IQCB1, AVPI1, ATG14, EIF3K, PHF2, SLX4IP, RHBDF2, NCOR2, ARHGAP21, CHPF2, VENTX, TMEM184B, ZNF282, SLC39A4, VPS26C, PAPSS2, DNAL4, MYOM1, SSX2IP, NDE1, PID1, TLE3, MGRN1, TCFL5, ZNF32, MCTS1, RAB11FIP5, FABP5, PNKP, SETD1B, MTHFD1L, MSH3, ZNF224, APPL2, FAXDC2, FOXI3, FANCL, TBC1D10B, ITGA4, PTDSS2, YPEL3, NR4A2, AMY1B, AP3S1, CARD14, CCDC97, SPATA2, THOC2, ABHD6, PFKL, ZNF337, NAGLU, COPZ2, BANP, ZNF211, NCR3, PRKCSH, TSNAX, MIB2, ZFP14, ULK1, ZNF562, PLSCR1, TMEM8B, CLN8, SSU72, CUEDC1, RTL8C, SH3BGRL2, PRIM2, G2E3, APOBEC3G, PIN1, DYM, ZNF35, SESN1, EPHA10, IQGAP2, SYTL3, MED25, ZNF580, MEGF6, SGSH, RIDA, YAF2, GMEB2, PPP6C, ABCG1, PLBD2, CREM, STAT4, DGKG, TMPO, UFM1, SLC35C1, COQ8A, ZFYVE21, LAMP1, PPP2R5A, EIF3D, SH2B1, EIF4B, EPN2, ANGPT1, GTF3C6, TOMM5, ENG, APEH, NME2, MIDN, IFT20, VKORC1, GALNT7, DPEP2, PARP8, ZNF687, SLC45A3, ABCC3, PRKCZ, TOP1MT, ZNF699, CCND3, AXIN1, RCE1, SLC9A4, CNN3, RHBDD2, EVA1C, SHC1, SLC48A1, POTEE, XAB2, ZC3H15, UBA52, TP53INP2, RANGRF, ZBTB3, PCBP2, PEDS1-UBE2V1, SGK1, UBE2NL, LRRC26, WRAP73, KMT5B, VMA12, MMGT1, COCH, ANGEL2, PNPLA6, ZNF579, SF3A2, PRAM1, WHR1, NOXA1, GPX4, MAPKAPK2, CBX2, ACACB, TNFAIP3, KDM6B, TRIM39, RAC1, COL9A2, HAUS1, MORC3, SEMA4D, RARA, PSMB9, CYBRD1, NDUFA12, GSDMA, CIPC, TAF9, CPNE1, PPP2R2D, P4HB, UXT, PPID, ZNF524, ZBTB4, CHCHD3, COPS2, GABARAPL1, INKA2, CRY2, NUDT16L1, POLR1E, P4HTM, ASB13, FAM3A, DAPK2, ARHGEF35, RNF41, ASMTL, CDC50B, RAVER1, C1D, CERK, AP2S1, PLCXD1, MRPS28, ACTN4, PTOV1, CCAR1, JUND, RUVBL1, FAM234A, BRK1, RAB7A, KBTBD11, INPP5A, EXTL3, ITIH5, E2F5, NLRP12, ZNF444, PRR7, TGFBI, AMY1A, C2orf42, FAM177A1, ARSG, SMPD1, RPS6KA4, GNAI2, MAN2A2, PDF, IL13RA1, PIP5K1C, CABP5, RC3H2, TERF2IP, GATAD2B, SAMD1, MOB2, PARP16, BCAS2, MRPL44, RPE, ZBTB48, CTDSP1, VEZF1, AAR2, PLEKHB1, ACAD11, LAT2, HOXC6, MAP1LC3B, SYS1, TAF10, RMP64, TRAPPC14, RPGRIP1, SGTA, TCEAL3, ZNF212, CHMP6, LTAP1, ZBTB9, PLPPR2, PLEKHO2, RB1, TUBGCP3, PRP4K, KAT7, NCLN, SP2, SEC14L1, AP5S1, SNAI3, OLA1, ATG2A, SQSTM1, BRICD5, U2AF1L4, POLK, RPAP3, CHFR, DDHD1, GTSF1, CGAS, COMMD7, R3HDM2, KCNG1, SLC36A4, DDIT4, CHORDC1, ANXA11, TSC22D3, PEX19, RCOR3, CMTM4, COQ8B, XRN2, MAPRE3, ZNF845, BOD1, FCER1A, CTAGE6, EPN1, JMJD4, FAM110A, SLC71A1, DCTN1, ETNK1, CYB5R1, EPOR, RANBP9, PTPRR, AIRIM, WASHC4, KHNYN, IMPA2, BORCS6, DUT, FXR2, BRD3, LZTR1, RIF1, ADCY7, SUPV3L1, DLGAP4, WIPI2, GDE1, TPM3, TKT, SMARCD2, PGGT1B, ZYG11B, LRPPRC, ZNF260, CTNS, TEPSIN, WDR82, NDUFB3, STK4, CLPTM1, GCC1, ABHD4, FCGRT, TMEM222, RAB11FIP1, SLC7A8, PARP11, STX7, RHOG, MAP1S, RGL2, DFFA, RPS14, ZNF274, RADX, ZCCHC24, GCH1, HIKESHI, SETD3, ATP5F1C, ZNF329, AHCTF1, ALCAM, RBM26, DNAJB2, PRMT2IP, PAK2, TMEM185A, NRCAM, LGALS3BP, UBA3, TAB1, DAP, ABHD14A, PPP1R3F, NUDT2, KLHL21, ETF1, UBXN11, RNPEPL1, KCTD2, PSMB4, CD3E, KXD1, ARHGDIA, RRAGD, MGAT4A, MIGA2, CCDC86, CTPS2, MRPL42, MBD3, NELFB, SSB, PPIB, MKLN1, ST3GAL3, CALM1, FBXL15, NDST1, UQCRB, TM2D2, ATP6V0A1, DYRK2, PGLS, HIPK2, DNAJC30, POLDIP3, SLC29A3, UBC, ORMDL2, LAPTM5, EXD2, EEF1B2, LMF2, NR3C2, RABGAP1, SETD1A, MNT, SAP130, CCNI, RHPN2, AMMECR1L, DEF8, ALYREF, DELE1, NME6, SLC61A1, RHOQ, BAG5, MTFR1L, LPAR2, ZFPM1, KLHDC3, ARF6, ARAP3, PACS1, ATG12, MOB3A, RPL37A, ZNF143, NDRG2, G6PD, MAP2K4, ZFP91, NSFL1C, RAB11FIP4, MAP3K5, SNRNP70, ZNF446, PSMA3, PIK3CD, MFNG, NFIC, BCAP31, FBP1, ITPK1, SYNE4, GPSM3, CHD3, B3GNT2, STK10, PDK1, AP2M1, CTDSPL, RPEL1, RASSF2, PLA2G15, NICOL1

Column: NIHMS1536930-supplement-3.xlsx-Table_S3-Unnamed_1
Caption: leukocyte gene expression profiles obtained from 226 male toddlers (119 ASD and 107 TD, **Table S1**)
Genes (1592): C2CD4D, TADA2A, MTF1, COQ7, SMURF1, UPF3B, TNIP2, KXD1, ZC3H15, MTHFD1L, TRIM37, DYRK2, KAT2B, SORBS1, KCTD13, HABP4, KRR1, MKLN1, PLD3, RIF1, SH3BGRL3, PTPN13, CLIP2, TANGO2, REEP3, SLC9A9, GLO1, KAT8, IFI30, TRIOBP, ZBTB3, DMWD, SATB2, PDF, IFT88, SF3B6, ATRNL1, OR4M1, PLCB2, SPINK5, GRM4, ZBTB48, PPP2R1B, ARRDC2, GABRA5, BRAF, NSMCE3, CHST5, ZIK1, HECTD1, USP15, EML1, ELP4, CNTN5, FAM234A, DCTN5, TIMM10, BRCA1, NR4A2, ZNF638, ARHGAP9, PDE12, POTEE, POLK, PNPLA2, CLPTM1, NOXA1, SRPK2, RAB39B, JARID2, MEAF6, HAUS1, SPRED1, TCF7L2, BCAS2, YTHDF1, ZCCHC10, SPAST, PAFAH1B1, FBH1, KDM6B, DSCAM, GLRX3, IFI27, MTOR, HNRNPD, PTK7, VSIG4, NBPF14, CYP2C8, GIMAP8, CCIN, EPN2, DRG2, OXTR, RUNDC1, PRIM2, ARID1B, IL13RA1, ARHGAP32, TM4SF19, ZNF792, RFNG, SLC33A2, SLC22A15, RPAP1, RAB11FIP4, ASAH2, APEH, RPL37A, AMY1A, SMPD1, RNF26, SLC25A11, EPN1, TERB2, NACC1, UPF2, CSTF2T, RTL8C, RAB40C, PITPNM1, FXR2, SYNE4, TLE3, MTFR1L, RPS6KA1, TCIRG1, AMY1B, MUC12, TRIO, SLC38A10, EFR3A, DPYD, MSR1, UBC, BCL9, NCKAP5L, SKIL, HGF, GSAP, CTPS2, TSC2, COPZ2, STK40, IL1R2, GRIN2A, EPHB2, ZFP14, CNNM3, RIDA, PEX19, TERF2, CYREN, AKAP9, HIPK2, SYT17, LAMP1, TRAPPC9, RXRA, ZNF579, IL6, PPP2R5A, ABAT, MECP2, DYDC1, RFLNB, C1D, PHB1, TRIM39, PRPF39, TMUB1, WAC, BABAM2, HEXIM2, ARHGAP24, MSH4, UTP6, RAVER1, RASSF2, CACNA1C, FAM177A1, FCGR1A, MMGT1, MAP1S, EMSY, CBX7, NRG4, TRAPPC14, ARHGAP25, ZBTB4, CAMK4, SCAMP2, TSN, STK10, TSPAN7, KDM3A, IL1RAPL1, CARD14, NICOL1, ASTN2, UQCRB, DAPP1, ANGEL2, ABTB1, PYHIN1, PRDX6, DESI2, CBX4, NME2, NELFB, KCNG1, MBD1, EIF4EBP3, PGGT1B, CACNA1H, PSMB4, TSPOAP1, ZNF282, HDC, C9orf85, HNRNPA3, SLC25A14, ZNF35, POTEM, DMXL2, SCN1A, STRIP1, JUND, HIKESHI, PRKN, EIF2AK2, CYB5R1, PITPNC1, DNAJC30, CCDC97, CRY2, WNT9A, HTR3C, SETBP1, CALM1, OCRL, DDX3X, MTMR12, DIPK2A, ZNF490, SH3BGRL2, SLC6A1, IQGAP2, CNTNAP2, CHD2, HECW2, TGFBI, COP1, GSK3B, ASMTL, GPHN, DCTN1, RAB11FIP1, LEP, DDX3Y, PPID, SLC61A1, PCDH10, ZFPM1, GAS2, KLHDC10, ATP5F1C, TAF9, RPE, SDC2, DEAF1, SQSTM1, MAPK3, ATP1A1, CEP131, ZSCAN16, ORMDL2, DNM3, FBXO33, LRRFIP1, GRIN1, ADSS2, EGLN2, AR, NCKAP1, FHL3, RAB37, AFF1, GIGYF2, PTDSS2, BANP, UBA52, DCUN1D4, MYO1F, LAPTM5, SH3D19, PLVAP, GOPC, VCP, RFK, CAMK2N1, NOTCH1, ACE, RAD9A, PPM1H, ATG2A, MGAT1, ZCCHC24, MIGA2, TCEAL3, STRN3, TANC2, ZNF18, LDB1, MLEC, HAPLN3, CUL1, COL25A1, MRTFB, ALCAM, CTAGE6, ICA1, ANGPT1, SNRPN, UBA3, ARF6, CTNS, IFT25, TMEM8B, UBE2D1, ZNF679, CDC73, AUTS2, CGAS, ZFYVE26, KMT2E, JUP, FCGRT, CACYBP, YJU2B, DESI1, DUSP15, FOXG1, FARP1, UBTD1, ASH1L, MOB3A, SDHAF1, BSDC1, ATP10D, DPP3, C11orf24, RB1CC1, ZBTB43, ATRX, SNRK, ZER1, DAPK1, NDUFA12, LEO1, SURF1, BRICD5, FOXP1, CLDN9, TMC6, CABIN1, PIK3CG, GGNBP2, DHCR7, CERK, RPS6KA4, GABRB3, PCCA, KMT5B, BTG1, CARD16, GBP3, DLX2, CUBN, DNMT3A, CHP1, DLST, PLCD1, ZNF136, XAB2, CABP5, DIP2A, CDC23, TAF1L, BRWD1, RIC8B, VPS41, PINK1, NEDD9, CACNA1D, SETDB1, PPP2R2D, GRK2, TMEM39B, RANBP2, RHBDD2, IL1RAPL2, PPIB, SETD1B, TRAPPC2, MS4A1, ARID5B, WDR33, SLC39A4, STAT1, WDR82, MEIOC, CCDC86, C14orf132, BOD1, AK3, GNL3L, TGM1, LAMA1, PPP1R15B, CHMP6, RABGAP1, AP2M1, ULK1, NCOR1, TERF2IP, GPR68, CAMTA1, GNB1, SLC30A3, KHDRBS2, ARHGAP30, OLA1, TNFSF12, XRN2, HTR7, PPP6C, ISG20L2, DCUN1D1, CEP41, ATP6V0A2, CDC42BPB, SMARCC2, ZNF713, UBL3, SLC30A5, SELENOO, ABHD4, ATG101, YAF2, EIF3D, STK4, TCF20, SNX20, PGK1, CSNK1D, EP400, IL17RA, SUCLG2, FOXN3, TGM3, SH2B1, CCT4, FABP5, PIK3R2, G6PD, PRNP, ZNF559, POLR3B, ARPC2, MFNG, GABARAPL1, MAGEL2, RIPPLY1, ZNF444, GFI1B, ZNF524, AGO2, VWF, TKT, MBD3, PRICKLE2, TCF3, KAT7, CNTNAP5, DDX28, ATP1A3, NRGN, PIK3CD, FCHO1, LAT2, ENTR1, VASH1, KCNJ10, NF1, RNF114, PRR7, UBR7, CNR1, GCH1, AHI1, CREM, RHPN2, CDH9, COPS2, AKR1C3, RARA, CPNE1, CHKB, CNOT3, BTBD9, BIRC3, NOL6, DIP2C, SGTA, YPEL3, EGR2, KLHDC3, SESN1, MAPK8IP3, DYNLT2, ANO9, ZFAND2B, CLASP2, SP2, MEGF6, CYB561D2, ILF3, MYOM1, EIF4B, RGL2, ATP6V0C, CPD, MCM4, TDO2, PDE4B, KMT2B, ITGA5, PACS1, PREX1, INTS1, R3HDM2, HCFC1R1, PARP16, AP5S1, RADX, FANCL, TCF4, EFCAB5, RPGRIP1, RHOG, SPTBN1, RNFT1, ARSG, ZYG11B, PFKFB2, MBD5, SH3BP5L, ZFYVE21, LAMB1, BCL2A1, PPP2R5D, EHMT1, EIF3L, B3GNT2, TRIM22, ARHGAP5, NSD2, NDE1, RMP64, HMGN1, MAST3, CCDC87, MTX2, NSG1, ZFHX3, RBSN, MRPL22, ZNF446, PLAAT3, RUVBL1, SLC27A1, NEFL, RANBP9, MCPH1, TOMM7, SWSAP1, ZNF727, PDK1, ACSF2, CTDNEP1, TMPO, RB1, COCH, ECE1, ZC3H11A, WIPI2, TUBGCP3, STAM, NBN, EEF1B2, RIPOR3, SLC25A24, ERMN, FAM3A, CSMD2, CIPC, ZC3H4, ZNF627, DCUN1D5, RPL10A, BAIAP2, OXER1, SLC10A3, BRD3, PDCD1, USP45, PHF21A, CHORDC1, TBL1XR1, FAM110A, CAPRIN1, VPS37B, GTF2I, MYBL1, UBL7, ZNF687, NINL, LRP3, CDK19, PPP1R1B, RBMS3, LMTK3, RHOBTB2, TNFRSF8, PRMT2IP, C2orf42, PTEN, CHD8, KIAA0232, SMARCE1, HCN1, POGZ, BLNK, SYS1, PRP4K, SLC16A7, ARHGEF2, IBA57, MNT, DPP6, AHCTF1, ADORA2A, ITIH5, GRIK5, CTNNBIP1, CIBAR2, VENTX, CD1E, VPS13B, LRFN2, NDUFB3, PLXNA4, PSMD12, XRCC4, LRPPRC, MAD1L1, MORC3, DFFA, GMEB2, YTHDC1, ROBO1, CIB2, PTGDS, KIF21A, NIPBL, RAC1, SLC15A2, GPX1, ZNF8, PHF20, WASHC4, SLC48A1, C3orf38, TPRG1L, POLRMT, NSD1, NLRP12, NDRG3, DYM, MAP1LC3A, NFIA, FOXI3, STARD9, VPS26C, SUPV3L1, SGK1, AGAP1, EXTL3, NEXMIF, NOP53, RAB11FIP5, SAMD1, BMX, NDST1, GDE1, DRC2, TM9SF3, CES2, P4HB, PHF3, PPP3CB, PRKAR1B, APOBEC3G, NRAS, PRKCZ, RHOF, ACTN4, SELENOM, BRK1, ZNF224, RUNDC3B, RBM26, NAA80, LYPD4, ZCCHC17, FPGS, APC, ALDH5A1, CTDSP1, AGO1, TRIP12, DDX11, PAH, TAB1, DGKD, PIN1, E2F5, H3-3B, MSN, MYO9B, ESR2, SCNN1B, MORF4L2, EP300, DAPK2, ZNF614, BIRC6, WDR73, SSB, CCAR1, MAPRE3, PLCL2, PNPLA7, ZNF845, SETD2, TPM3, LRRC1, SPAG9, ST3GAL3, NRG1, AFF4, PTBP2, REXO1, PIGT, DPEP2, CHRNA7, ZNF260, NTRK1, LTAP1, FGFBP3, UFM1, HYDIN, OSBPL2, EPHA10, TSC22D3, LDHA, DNAL4, ENO2, MAL, IFNGR1, DEF8, USP7, ACADVL, HCLS1, GAD1, SDAD1, SEC63, AAR2, MGRN1, VCPIP1, NUDT2, DAB2, DNAJC19, AMT, CNIH4, RNF38, TMLHE, DIAPH3, LZTS2, TMEM222, KDM1B, YY1, ITGB7, FBXW11, MACROD2, PTPRA, ATP1B1, DOCK8, PPFIA1, IRF2BPL, CRHR2, SAR1B, TMEM203, TOP1, NDRG2, KCNQ2, LARP4B, SCNN1D, CHFR, DTX3L, PRKCSH, MAP2K4, GRPR, RANBP3, NUP133, ACO1, SLC33A1, STX7, VDAC2, NBEA, VAV3, ITGB3, DISC1, SIN3A, SETD1A, MBD4, DDX53, BCL2, DLGAP4, NUDT4, TSNAX, PLCB1, DVL3, BCAP31, HNRNPH2, AP5M1, ADCY7, ZMYND11, CASC3, PVALB, NSFL1C, WDR45, CTCF, ADSL, MAP7D1, ZFYVE27, SEMA6A, FAM91A1, GPR139, FAM168B, CACNA2D3, EIF4E, RALGAPB, CAVIN3, SPP2, PLEKHG3, CTDSPL, PTP4A2, MYO1E, ARHGAP21, STAT4, AVPI1, IFI44L, OXT, SAFB2, SETD3, SLC71A1, P2RX4, CIC, ETFB, INTS15, NAV2, ZBED11, MEF2C, MIDN, DDIT4, PGLS, ICAM3, LRFN5, LIG3, FERMT3, MED13L, MED25, NFIX, SSU72, SRSF11, ZNF20, MAP2, RHOT2, GOLM2, GBA2, COLQ, ZNF211, STK39, SNX14, KMT2A, TAF10, COMMD7, SKI, ILF2, WDFY3, HLA-A, ZFYVE19, NLRC5, WNK3, DIAPH1, HGD, ZNF292, ABCC3, UQCR10, CITED4, TOMM20, LAMC3, SMARCD2, ZWILCH, REX1BD, BTN1A1, ANKRD11, MEMO1, HDAC4, UBXN1, MAN2A2, DPP4, VEZF1, LRBA, UBR5, NEO1, PSD3, SCFD2, ZNF337, CCDC88C, GRIP1, PER2, ZNF491, AP3S1, CD300LB, ERBIN, AIRIM, IFI16, ANKRD28, COQ8B, PTPN11, KMT2C, RAB7A, UBAC1, HRAS, IMPA2, NCR3, PARP8, GCC1, PIK3R1, TOMM5, PSMB9, PIP5K1C, SLC22A9, UNC80, ADK, ABHD14B, TTN, MRPL42, SLC36A4, CNN3, CNST, HIVEP3, PCDH9, NRXN2, INTS11, TSC1, MAP3K5, PSMD10, GDI1, DIS3L2, CUEDC1, ZNF212, RNF135, SLC7A3, TBX1, ABHD6, AKT1, AP2S1, RHNO1, RASSF5, INSC, ETF1, UBA6, CRACDL, KDM5B, CDC50B, HSPE1, YWHAE, INPP5A, FAM169A, TM2D2, C12orf57, ATP10A, SLC45A4, TSHZ3, XKR6, CMPK2, CTNNB1, ASB6, SIRT2, DDHD1, SYNE1, IGF2BP3, GATM, IQCB1, BTRC, ARAP3, BRMS1, CSNK1A1, ZNF766, PEDS1-UBE2V1, PID1, CCPG1, UBE2H, RANGRF, GRM7, DIXDC1, RAB28, RCOR3, KDM5C, RRAGD, RNF227, PLCXD1, ARMC7, ETV2, THOC2, KCTD2, VPS28, GAB3, GATAD2B, CACNA1E, SLC44A2, RDH11, PRKDC, LTN1, DST, JMJD4, HERC2, INKA2, TLK2, P4HTM, SEMA4F, PAPSS2, ARHGDIA, HIGD1A, EIF3K, PILRB, GTF3C6, SHC1, LIMD2, FBXO11, SNRNP70, NUDT6, PCDH15, HOXB1, ACD, WBP2, ARMC2, GSTM3, PARP11, COQ8A, ATP8A1, TBC1D23, AXL, ADA, TAF4, TXNRD2, DNAJB2, PEMT, PTPRR, EPHB6, ATG12, WNT7B, JAKMIP1, ZFAND5, ARMH3, SLC25A6, VHL, GPC6, TBC1D10B, SCP2, SWI5, GAP43, MAPKAPK2, KHNYN, SVIL, MTHFR, CD3E, CEPT1, NFIB, PECR, PFDN5, SLC29A3, PAK2, MTUS1, PSMC4, PCCB, U2AF1L4, APBA2, ZNF544, FBXL15, BTAF1, CHPF2, IMMP2L, DPP10, DRD3, EIF3G, SUMO1, PHKG2, RFX1, CDKN2B, RPL8, THSD7A, HNRNPCL3, AXIN1, WHR1, ZSWIM5, ASB4, L1CAM, PI4KB, ZNF274, RAI1, IL17A, EVA1C, PSMA3, POU3F2, EIF4EBP2, ZBTB16, ATRIP, SYN1, RORA, NCOR2, CLN8, SLC25A39, ATG7, QRICH1, FZD7, NUDT22, GPSM3, ABCG1, RNF213, PNPLA6, ANTXR2, TNRC6B, ASF1B, FNBP1, PHF2, ITGA4, DNM1L, CLTCL1, DORIP1, NME6, EXT1, MAPK8IP2, ANTKMT, SLC7A8, FBP1, COG2, RAF1, TSHZ2, PFKL, UBE4B, CXCR3, FRK, SIGIRR, KLHL21, GNAI2, INTS6, ELP2, SETD5, IQSEC2, R3HDM4, ABCA10, DLX1, PARL, HTR3A, TMEM191B, KLHL17, CUL7, CYB561D1, PBX1, UBAP2L, IFT20, PEX14, FHIT, SMARCA2, PHOSPHO1, TOP1MT, TMX4, PLPPR2, SLC9A6, NAA15, TSEN54, TBL1X, DPEP3, ANXA11, FBRSL1, VKORC1, RBFOX1, VMA12, TMEM141, CATSPER1, ADCY9, MOB2, ACHE, DYNC2H1, GIGYF1, MKRN1, DEDD, TSLIG1, KBTBD2, VLDLR, NRCAM, PKN2, GALNT7, ATOSB, FOXP2, SGSH, GALNT13, VAMP2, MEF2A, SOX5, RPS6KA3, NOS2, PLEKHO1, CUL3, SSX2IP, CBR3, GRAMD2A, JMJD1C, ALOX5AP, TP53INP2, ANAPC13, RHBDF2, MAGED1, CCR6, PCOLCE, TMEM184B, MTR, CAPN8, CC2D1A, DMD, FCRL6, IFNG, ZNF32, BORCS6, APPL2, PSME3, ZNF562, STXBP1, EPHA6, NUDT16L1, ADNP, PLBD2, KDM4B, ERBB2, ARHGEF35, NFYC, ITPK1, DUT, MOV10, POLR1E, MSL2, TUBGCP4, DYRK1A, SYTL3, AHDC1, UBE3C, NDUFA5, KLC2, DAP, GRID2, JADE2, SMIM14, TEPSIN, CMTM4, SLC25A12, UBE3B, CACNA1I, ZBTB20, SLC45A3, C19orf25, OPRM1, ETNK1, MITD1, ZNF581, PHIP, BAZ2B, DVL1, CUX1, CYP27C1, RNPEPL1, RPL4, BLTP2, DYDC2, ZNF526, UQCR11, CHCHD3, RCBTB1, G2E3, ALG6, EXD2, SLC9A4, NAGLU, FBRS, CDAN1, CBX2, LZTR1, MCTS1, KIFC2, LGALS3BP, LACTB, DCXR, SPATA13, CCND3, TAF1, STYK1, PLEKHO2, STXBP5, GRIK2, PRDM4, XKR8, SMAP2, MRPS28, CHD7, UBXN11, KCTD21, PLN, PINX1, ING1, UBE3A, RNF166, COL9A2, GPR137, PHRF1, ABHD13, GSTM1, CCNI, GSDMA, RPAP3, MGAT4A, LMX1B, ALYREF, OR52M1, MET, RTL10, MTCH1, GUCY1A2, PHF7, GNPTAB, HECTD4, DHPS, SH3KBP1, TSPAN4, BST2, HTR2A, ZNF580, TALDO1, GDI2, NFIC, DLL1, BCL11A, GADD45B, HOXC6, ENG, XPO1, TBR1, ZNF799, YES1, ADCY5, MDN1, ZNF143, SLC24A3, TMEM185A, REPIN1, CHD1, RAB5B, PLA2G15, MRPL44, SGSM3, IRF3, SNAI3, APBB1, TNFRSF21, SBF1, MTHFD2, APH1A, TBC1D13, PRKCB, PCBP2, KIAA1586, MAP1LC3B, SRRM2, ACAD11, SEMA4D, ACOX2, KAT6A, HDAC3, ZNF699, SEZ6L2, PTTG1IP, LRFN3, CREBBP, CERS2, SLX4IP, ST3GAL6, PGLYRP2, CSDE1, CCDC171, CSTF1, ZNF329, LMAN2L, EXOC3, ZNF7, DNTTIP2, CHD3, EXOSC3, BPIFA2, TRPM3, ARHGAP15, ASB17, LPAR2, SLC35C1, MIB2, ZNF148, CYBRD1, SIRPB2, ESR1, KHDRBS3, NCKAP5, ARHGAP33, TLCD3A, ACER2, RPEL1, PAQR7, MED13, RPS6KA2, SPARCL1, NINJ1, SRCAP, PLEKHB1, RAB2A, WRAP73, MIB1, RAD21L1, SH3GLB2, THAP6, ST7, TNFAIP3, TOR1AIP2, TMEM165, PRPF40A, HOXA1, SFSWAP, TTC3, ZSWIM8, BNIP1, TSPAN17, HEPACAM, ZBTB42, MBOAT7, MTHFS, HLA-B, LRRC26, CX3CR1, EPOR, DENR, CCDC82, CADM1, PRAM1, SELPLG, FCGR2A, MRPL17, ATG14, MLF2, ATP6V0A1, TMCC3, SLC16A3, EPC2, ASB13, CAPN12, WAS, OPHN1, NCLN, ABHD14A, HOMER3, CCDC91, P2RX5, ZBTB9, ASS1, NUAK2, CALHM6, NLGN4X, SIK3, IRAK1, ACACB, KPNA2, ELOVL1, DOT1L, BCKDK, UBR3, TMEM41A, RHOQ, RO60, PFN2, PLSCR1, LMF2, MSH3, PDE5A, MS4A2, PDZD4, MPHOSPH8, LFNG, POTEH, SETDB2, SNX17, PTGS2, RPS14, RC3H2, SAP130, CACNA2D2, PANX2, WWOX, POLDIP3, PNKP, OSER1, KCNMB2, NSD3, ZC3H14, NMT1, KCNMA1, CSNK1G2, RERE, MAPK1, DNAAF9, SYMPK, INPP1, SND1, TYW5, NR3C2, GPX4, UBL4A, ZFP91, PRICKLE1, SEC14L1, AMOTL1, DBX2, TCFL5, FAXDC2, KLC1, AMMECR1L, STRN4, SF3A2, SAP30L, PPP4R2, RNF41, GGA3, PARD3B, ANXA1, F13A1, CRISP2, UXT, DGKG, AVP, UBN2, OSBPL8, PGP, GTSF1, NAALADL1, POFUT2, ACADS, PTOV1, CFAP410, PPP1R3F, FCER1A, GNB1L, SORBS3, ADRB2
